Paper: PMC10613655
Source: Rummagene, which extracts columns of genes from supplementary tables. Genes are given as human symbols even where the study used another organism, and not in the table's order.

Column: fnmol-16-1222506.nxml--Unnamed_0
Caption: autoantibodies with differential expression (unadjusted p-value ≤ 0.05) in ASD individuals compared to HCs (**Table 2**)  Differentially expressed autoantibodies listACAT2APPL1CARHSP1CTNNB1ECI2EPHA3_extGGPS1GIPC1GNB3GOT1HDAC4ILF2KRT8LDHBMAPK1NAP1L3NME4PAK2PRKD2PSIP1RBKSSORDSSNA1TK1TPI1VEGFBYWHAEZKSCAN3ZMYM2
Genes (28): ACAT2, APPL1, CARHSP1, CTNNB1, ECI2, GGPS1, GIPC1, GNB3, GOT1, HDAC4, ILF2, KRT8, LDHB, MAPK1, NAP1L3, NME4, PAK2, PRKD2, PSIP1, RBKS, SORD, SSNA1, TK1, TPI1, VEGFB, YWHAE, ZKSCAN3, ZMYM2
